Paper: PMC11083531
Source: Rummagene, which extracts columns of genes from supplementary tables. Genes are given as human symbols even where the study used another organism, and not in the table's order.

Column: cancers-16-01785.nxml-Table_3-Gene
Genes (9): AFP, ALB, GAPDH, GPC3, KLF4, MYC, NANOG, SALL4, SOX2
